Gene lists read by software from the paper's tables and supplementary files (Rummagene). Names were converted to human gene symbols, whatever the organism studied; row order is not kept.

Genes (8): ARID2, SPEG, NKX2-1, TET2, ASPSCR1, CDK12, HOXC11, CEP89
Column: fendo-16-1568665.nxml-Table_1-Gene_Symbol

Genes (30): GSTM5, NCAN, RYR1, SERPINE1, IGFBP3, IL4R, CACNA1A, IGF2R, MOCOS, UQCRC1, NISCH, APOB, TAS1R2, BST1, HCAR3, TET2, PYGB, CHRNB1, RAMP3, ERCC5, TRPM8, ITGAL, POLG, PDGFRB, RET, MMUT, HDC, APOE, KCNN2, ADCY2
Column: DataSheet1.docx-8-Gene_symbol

Genes (23): ABCC2, CCNA2, LRP1, LRP1B, HIF1A, VEGFA, ERBB2, ABCA2, MMRN1, NF1, MSH2, AR, PTEN, AKT1, NEK2, ITGA2, RPN2, ABCC4, BRCA2, BCL2, BRAF, MSLN, TP53
Column: DataSheet1.docx-9-Gene_Symbol

Paper: PMC12034557
